Paper: PMC12243629
Gene lists read by software from the paper's tables and supplementary files (Rummagene). Names were converted to human gene symbols, whatever the organism studied; row order is not kept.

Column: jitc-13-7-s001.docx-5-Gene
Genes (74): FOXP3, ACVR1C, VHL, KRAS, IFIT2, CCL3L1, EIF2AK2, RB1, DLL1, ITGA6, CLEC4E, PSMB10, RPL23, CD84, FOSL1, GIMAP4, FASLG, HIF1A, NLRC5, C5AR1, BAX, CXCL12, ICOS, FCAR, CCL2, CD40LG, DUSP5, TNFRSF8, TAP2, CD3G, HLA-DQA2, CD48, ESR1, CD27, EIF2B4, CXCR3, CLEC14A, GIMAP6, RIPK2, HLA-F, RBL2, PVR, EGFR, LILRA3, ICAM2, ITGA1, ADAM12, TNFRSF18, CBLC, SLAMF7, STING1, TGFB2, CCR4, MFGE8, IL2RA, MAP3K8, TNFSF9, CDKN1A, PCK2, IL17A, SMAD5, HLA-DRB1, SYK, PLA1A, SNAI1, LILRB2, CD244, CD7, LAMB3, VEGFB, LDHB, CD209, C1QB, ALDOC
